Source: Rummagene, which extracts columns of genes from supplementary tables. Genes are given as human symbols even where the study used another organism, and not in the table's order.

Genes (2478): A2M, A2ML1, AAK1, AARS1, ABAT, ABCB6, ABCE1, ABCF1, ABHD10, ABHD11, ABHD12, ABHD14B, ABHD16A, ABI1, ABI2, ABR, ACAA1, ACAA2, ACAD8, ACAD9, ACADM, ACADS, ACADSB, ACADVL, ACAN, ACAT1, ACAT2, ACBD3, ACBD7, ACHE, ACLY, ACO1, ACO2, ACOT13, ACOT7, ACOT9, ACOX1, ACP1, ACP2, ACP7, ACSBG1, ACSF3, ACSL3, ACSL4, ACSL6, ACTB, ACTBL2, ACTN1, ACTN2, ACTN4, ACTR1A, ACTR1B, ACTR2, ACTR3, ACTR3B, ACYP1, ACYP2, ADA2, ADAM22, ADAM23, ADAR, ADD1, ADD2, ADD3, ADGB, ADH5, ADIRF, ADISSP, ADK, ADSS2, AFDN, AFG3L2, AGA, AGAP3, AGFG1, AGK, AGL, AGPAT1, AGPAT5, AGPS, AGRN, AGT, AHCY, AHCYL1, AHCYL2, AHNAK, AHNAK2, AHSA1, AIFM1, AIMP1, AIMP2, AK1, AK2, AK3, AK4, AK5, AKAP12, AKR1A1, AKR1B1, AKR7A2, ALAD, ALCAM, ALDH16A1, ALDH1A1, ALDH1L1, ALDH2, ALDH3A1, ALDH3A2, ALDH4A1, ALDH5A1, ALDH6A1, ALDH7A1, ALDH9A1, ALDOA, ALDOC, ALKBH7, ALOX12B, ALOXE3, ALYREF, AMER2, AMER3, AMPD2, AMPH, ANK1, ANK2, ANK3, ANKLE2, ANKMY2, ANKRD63, ANLN, ANP32E, ANXA1, ANXA11, ANXA3, ANXA4, ANXA5, ANXA6, ANXA7, AP1B1, AP1G1, AP1M1, AP1M2, AP1S1, AP2A1, AP2A2, AP2B1, AP2M1, AP2S1, AP3B2, AP3D1, AP3M2, AP3S1, APBA1, APEH, APLP1, APMAP, APOA1, APOD, APOE, APOH, APOL2, APOO, APOOL, APP, APPL1, APRT, AQP1, AQP4, ARCN1, ARF4, ARF5, ARF6, ARFGAP2, ARFGEF1, ARFGEF2, ARFGEF3, ARG1, ARHGAP1, ARHGDIA, ARL1, ARL3, ARL6IP5, ARL8A, ARL8B, ARMC1, ARMC10, ARMCX2, ARPC1A, ARPC2, ARPC3, ARPC5, ARPC5L, ARPP19, ARPP21, ARR3, ARRB1, ARSA, ARSB, ASAH1, ASMTL, ASNS, ASPH, ASPRV1, ASRGL1, ATAD1, ATAT1, ATCAY, ATG3, ATG4B, ATIC, ATL1, ATL3, ATP13A2, ATP1A1, ATP1A2, ATP1A3, ATP1B1, ATP1B2, ATP2A2, ATP2B1, ATP2B2, ATP2B3, ATP2B4, ATP2C1, ATP5F1A, ATP5F1B, ATP5F1C, ATP5F1D, ATP5IF1, ATP5ME, ATP5MG, ATP5MK, ATP5PB, ATP5PD, ATP5PF, ATP5PO, ATP6AP1, ATP6AP2, ATP6V0A1, ATP6V0C, ATP6V0D1, ATP6V0D2, ATP6V1A, ATP6V1B2, ATP6V1C1, ATP6V1D, ATP6V1E1, ATP6V1F, ATP6V1G1, ATP6V1G2, ATP6V1H, ATP8A1, ATP8A2, ATP9A, ATPAF1, ATPAF2, ATXN10, ATXN2, ATXN2L, AUH, AZGP1, B2M, B3GAT3, B4GAT1, BAG3, BAIAP2, BANF1, BASP1, BAX, BBOX1, BCAN, BCAP31, BCAS1, BCAT1, BCKDHA, BCKDHB, BCKDK, BCL2L13, BCS1L, BDH1, BDH2, BET1, BIN1, BKGD, BLMH, BLVRA, BLVRB, BPNT1, BPNT2, BRK1, BSCL2, BSG, BSN, BTF3, BTF3L4, C19orf25, C1QBP, C1QC, C2CD2L, C3, C8orf82, CA1, CA2, CAB39, CAB39L, CACNA2D1, CACNA2D2, CACYBP, CADM1, CADM2, CADM3, CADM4, CADPS, CALB1, CALB2, CALML3, CALML5, CALR, CALU, CAMK1, CAMK1D, CAMK2A, CAMK2B, CAMK2D, CAMK2G, CAMK4, CAMLG, CAND1, CANX, CAP1, CAP2, CAPG, CAPN1, CAPN2, CAPN6, CAPNS1, CAPNS2, CAPRIN1, CAPRIN2, CAPZA1, CAPZA2, CAPZB, CARHSP1, CARNS1, CARS1, CASK, CASKIN1, CASP14, CAST, CAT, CBLN1, CBR1, CBR3, CBR4, CCAR2, CCDC124, CCDC127, CCDC181, CCDC22, CCDC6, CCDC88B, CCDC88C, CCDC92, CCDC93, CCNY, CCT2, CCT3, CCT4, CCT5, CCT6A, CCT6B, CCT7, CCT8, CD200, CD44, CD47, CD59, CD63, CD81, CD82, CD9, CDC37, CDC42, CDC42BPB, CDC42BPG, CDC42EP4, CDC50A, CDH2, CDIPT, CDK5, CDS2, CDSN, CELF2, CELF4, CEND1, CEPT1, CETN2, CFH, CFL1, CFL2, CHCHD3, CHCHD6, CHDH, CHGB, CHI3L1, CHID1, CHL1, CHMP2A, CHMP4B, CHMP5, CHMP6, CHP1, CIAPIN1, CIRBP, CISD1, CISD2, CKAP4, CKAP5, CKB, CKMT2, CLASP2, CLCN6, CLCN7, CLDN11, CLIC1, CLIC3, CLIC4, CLINT1, CLIP1, CLIP2, CLPB, CLPTM1, CLPTM1L, CLTA, CLTB, CLTC, CLTCL1, CLU, CLUH, CLYBL, CMAS, CMC1, CMPK1, CMTM5, CNBP, CNDP2, CNFN, CNIH4, CNN3, CNOT12, CNP, CNPY2, CNRIP1, CNTN1, CNTN2, CNTNAP1, CNTNAP2, COA3, COA6, COASY, COCH, COL18A1, COL4A2, COMT, COPA, COPB1, COPB2, COPE, COPG1, COPG2, COPS2, COPS4, COPS5, COPS7A, COPS8, COPZ1, COQ7, COQ8A, CORO1A, CORO1B, CORO1C, CORO2A, CORO2B, COTL1, COX4I1, COX5A, COX5B, COX6B1, COX6C, COX7A2, COX7A2L, COX8A, COXFA4, CPA4, CPE, CPLX1, CPLX2, CPM, CPNE1, CPNE3, CPNE5, CPNE6, CPPED1, CPQ, CPT1A, CPT2, CRABP1, CRABP2, CRAT, CRCT1, CREBRF, CREG1, CRELD1, CRIP2, CRK, CRKL, CRMP1, CRYAB, CRYL1, CRYM, CRYZ, CS, CSDE1, CSE1L, CSN2, CSNK1A1, CSRP1, CST3, CST6, CSTA, CSTB, CTBP1, CTIF, CTNNA1, CTNNA2, CTNNB1, CTNNBIP1, CTNND2, CTSA, CTSB, CTSD, CTSF, CTSL, CTSV, CTSZ, CTTN, CUL2, CUL3, CUL5, CUTA, CUX2, CYB5A, CYB5B, CYB5R1, CYB5R2, CYB5R3, CYC1, CYCS, CYFIP1, CYFIP2, CYP2S1, CYRIA, CYRIB, CZIB, D2HGDH, DAD1, DAP3, DARS1, DARS2, DAZAP1, DBI, DBN1, DBNL, DBT, DCD, DCLK1, DCLK2, DCTN2, DCTN3, DCTN4, DCXR, DDAH1, DDAH2, DDB1, DDC, DDOST, DDRGK1, DDX1, DDX17, DDX3X, DDX3Y, DDX5, DDX6, DECR1, DFFA, DGKD, DGLUCY, DHRS1, DHRS7, DHRS7B, DHX15, DHX30, DHX36, DHX9, DIABLO, DIP2B, DIRAS1, DIRAS2, DKK3, DLAT, DLD, DLG2, DLG3, DLG4, DLST, DMTN, DMXL2, DNAH1, DNAJA1, DNAJA2, DNAJA3, DNAJA4, DNAJB1, DNAJB11, DNAJB2, DNAJB4, DNAJC10, DNAJC5, DNAJC6, DNAJC7, DNASE2, DNM1, DNM1L, DNM2, DNM3, DNPH1, DPM1, DPM3, DPP10, DPP3, DPP6, DPP7, DPYSL2, DPYSL3, DPYSL4, DPYSL5, DRG1, DSC1, DSC2, DSC3, DSG1, DSG3, DSG4, DSP, DST, DSTN, DTD1, DTNA, DUSP14, DUSP3, DYNC1H1, DYNC1I1, DYNC1I2, DYNC1LI1, DYNC1LI2, DYNLL1, DYNLL2, DYSF, ECH1, ECHDC1, ECHS1, ECI2, ECM1, ECSIT, EDF1, EEA1, EEF1A2, EEF1B2, EEF1D, EEF1G, EEF2, EFHD2, EFTUD2, EHD1, EHD3, EIF2A, EIF2AK2, EIF2B3, EIF2S1, EIF2S2, EIF3A, EIF3B, EIF3D, EIF3E, EIF3F, EIF3G, EIF3H, EIF3I, EIF3J, EIF3K, EIF3L, EIF3M, EIF4A1, EIF4A2, EIF4A3, EIF4B, EIF4E, EIF4G1, EIF4G2, EIF4H, EIF5, EIF6, ELAPOR1, ELAPOR2, ELAVL1, ELAVL2, ELAVL4, ELOC, EMC1, EMC2, EMC3, EMC7, EMD, EML2, ENDOD1, ENDOU, ENO1, ENO2, ENOPH1, ENPP6, EPB41L1, EPB41L2, EPB41L3, EPDR1, EPHB3, EPHX1, EPM2AIP1, EPN1, EPPK1, EPRS1, EPS15L1, EPS8L1, ERGIC1, ERLEC1, ERMN, ERMP1, ERO1A, ERP29, ERP44, ESD, ESYT1, ESYT2, ETF1, ETFA, ETFB, ETFDH, ETHE1, EVPL, EWSR1, EXOC4, EXOC7, EXOG, EXTL2, EZR, FABP3, FABP4, FABP5, FABP7, FAF2, FAHD1, FAIM2, FAM120A, FAM162A, FAM174A, FAM241B, FAM3C, FARP1, FARSA, FARSB, FASN, FAU, FBXL16, FBXO2, FDPS, FDX1, FDXR, FECH, FERMT2, FERMT3, FES, FGA, FGB, FGD6, FGG, FH, FHL1, FHOD1, FIS1, FKBP15, FKBP1B, FKBP2, FKBP3, FKBP4, FKBP8, FLCN, FLNA, FLNB, FLOT1, FLOT2, FMR1, FN1, FN3K, FN3KRP, FSCN1, FSD1, FSD1L, FTH1, FTL, FUBP1, FUS, FUT9, FXR1, FXR2, FXYD1, FXYD6, FXYD7, G3BP1, G3BP2, G6PC3, G6PD, GAA, GABARAPL2, GABRA1, GAD1, GAD2, GALNS, GALNT2, GAMT, GANAB, GAP43, GAPDH, GATD3, GATM, GBA1, GBA2, GBE1, GBF1, GCAT, GCDH, GCLC, GCSH, GDA, GDAP1, GDI1, GDI2, GDPD1, GDPD3, GET1, GET3, GET4, GFAP, GFER, GFM1, GFPT1, GGCT, GGH, GHITM, GIT1, GJA1, GLA, GLB1, GLG1, GLIPR2, GLO1, GLOD4, GLRX, GLRX3, GLRX5, GLS, GLUL, GM2A, GMFB, GMPPB, GMPR, GNA13, GNAI1, GNAI2, GNAI3, GNAL, GNAO1, GNAS, GNAZ, GNB1, GNB2, GNB5, GNG12, GNG2, GNG3, GNG7, GNL1, GNPDA1, GNPDA2, GNPTG, GNS, GOLGA2, GOLGA4, GOLGB1, GOLM2, GOPC, GORASP2, GOT1, GOT2, GPAA1, GPC1, GPD1, GPD1L, GPD2, GPHN, GPI, GPM6A, GPM6B, GPNMB, GPR158, GPRC5B, GPS1, GPX1, GPX4, GRB2, GRHPR, GRIA2, GRIN1, GRIPAP1, GRM3, GRSF1, GSDMA, GSK3A, GSK3B, GSN, GSR, GSS, GSTK1, GSTM1, GSTM2, GSTM3, GSTM4, GSTO1, GSTP1, GSTT1, GUCY1B1, GUK1, GYG1, H1-0, H1-5, H2AC18, H3-3B, H3-7, H4C1, HABP4, HACD3, HACL2, HADH, HADHA, HADHB, HAGH, HAL, HAPLN2, HAPLN4, HARS1, HARS2, HBA1, HBA2, HBB, HBD, HBG1, HBG2, HDHD2, HDHD3, HDLBP, HEBP1, HEBP2, HECTD4, HEPACAM, HEXA, HEXB, HGS, HIBADH, HIBCH, HINT1, HINT2, HINT3, HIP1R, HK1, HLA-A, HLA-B, HM13, HMGCS1, HMOX1, HMOX2, HNMT, HNRNPA0, HNRNPA2B1, HNRNPA3, HNRNPAB, HNRNPC, HNRNPD, HNRNPDL, HNRNPF, HNRNPH1, HNRNPH2, HNRNPH3, HNRNPK, HNRNPL, HNRNPM, HNRNPR, HNRNPU, HOOK3, HP, HP1BP3, HPCA, HPCAL1, HPCAL4, HPRT1, HPX, HRAS, HSBP1, HSD17B10, HSD17B12, HSD17B4, HSD17B8, HSDL1, HSDL2, HSP90AA1, HSP90AB1, HSP90B1, HSPA12A, HSPA12B, HSPA13, HSPA2, HSPA4, HSPA4L, HSPA5, HSPA8, HSPA9, HSPB1, HSPB6, HSPD1, HSPE1, HSPG2, HSPH1, HUWE1, HYOU1, IARS1, IARS2, IDE, IDH1, IDH2, IDH3A, IDH3B, IDH3G, IDS, IER3IP1, IFI16, IGBP1, IGFBP5, IGSF1, IGSF8, IL18, IL1RN, IL36G, IL36RN, ILF2, ILF3, IMMT, IMPA1, IMPA2, IMPDH2, INA, INF2, INPP1, INPP4A, INPP5A, IPO5, IPO7, IQGAP1, IQSEC1, ISCA1, ISCU, ISOC1, ISOC2, ITFG1, ITGB1, ITIH2, ITSN1, IVD, IVL, JAM2, JUP, KANK4, KARS1, KATNAL2, KBTBD11, KCNA2, KCNAB2, KCNQ1, KCTD12, KDELR1, KGD4, KHDRBS1, KHSRP, KIAA0513, KIAA1328, KIF13B, KIF1A, KIF21A, KIF2A, KIF3A, KIF5A, KIF5B, KIF5C, KLC1, KLC2, KLK10, KLK13, KLK14, KLK5, KLK7, KLK9, KPLCE, KPNA4, KPNB1, KPRP, KRT6B, KRTAP11-1, KRTAP13-1, KRTAP13-2, KRTAP13-4, KRTAP3-3, KRTAP6-1, KRTAP7-1, KTN1, KYAT3, L1CAM, LAMB2, LAMC1, LAMP1, LAMP2, LAMP5, LAMTOR1, LAMTOR2, LAMTOR3, LAMTOR4, LAMTOR5, LANCL1, LANCL2, LAP3, LARP1, LARP4, LARS1, LASP1, LCE3D, LCP1, LDHA, LDHB, LDHD, LETM1, LGALS1, LGALS3, LGALS3BP, LGALS7, LGALSL, LGI1, LHPP, LLGL1, LMAN1, LMAN2, LMBRD1, LMNA, LMNB1, LMNB2, LMO7, LNPEP, LONP1, LPCAT4, LPGAT1, LRP1, LRPAP1, LRPPRC, LRRC15, LRRC47, LRRC59, LSAMP, LSM2, LSM8, LSS, LTA4H, LTF, LUC7L2, LY6D, LY6H, LYNX1, LYPD3, LYPD5, LYPLA1, LYRM4, LYZ, M6PR, MACF1, MACROD1, MACROH2A1, MADD, MAG, MAL2, MAN2A2, MAOA, MAOB, MAP1A, MAP1B, MAP1LC3A, MAP2, MAP2K1, MAP2K2, MAP2K4, MAP4, MAP6, MAP6D1, MAP7D1, MAPK1, MAPK15, MAPK3, MAPK8IP3, MAPRE1, MAPRE2, MAPRE3, MAPT, MARCKS, MARCKSL1, MAT2A, MAT2B, MATR3, MBLAC2, MBOAT7, MBP, MCAM, MCAT, MCCC1, MCCC2, MCTS1, MCU, MDH1, MDH2, ME1, ME2, ME3, MEAK7, MECP2, MEST, MFF, MFN2, MGP, MGST1, MGST2, MGST3, MIA3, MIF, MIOS, MKKS, MLC1, MLEC, MLF2, MLLT11, MLYCD, MMAB, MMGT1, MMUT, MOAP1, MOBP, MOG, MOGS, MPC2, MPP2, MPST, MRAS, MRPL1, MRPL12, MRPL13, MRPL21, MRPL22, MRPL23, MRPL28, MRPL38, MRPL39, MRPL4, MRPL46, MRPS21, MRPS23, MRPS25, MRPS26, MRPS27, MRPS7, MRPS9, MSI2, MSN, MT-ATP6, MT-ATP8, MT-CO1, MT-CO2, MT-CO3, MT-ND1, MT-ND3, MT-ND4, MT-ND5, MT-ND6, MTAP, MTCH1, MTCH2, MTCL3, MTDH, MTHFD1, MTPN, MTRES1, MTX2, MVP, MX1, MXRA7, MYADM, MYDGF, MYEF2, MYH10, MYH14, MYH9, MYL6, MYLK, MYO18A, MYO18B, MYO1D, MYO5A, MYO6, MYOF, MYRIP, NAA15, NAAA, NACA, NACAD, NADK2, NAE1, NAGA, NAGK, NAMPT, NANS, NAP1L1, NAP1L4, NAP1L5, NAPA, NAPB, NAPG, NARS1, NAXD, NAXE, NBAS, NBEA, NCAM1, NCAM2, NCAN, NCCRP1, NCDN, NCEH1, NCKAP1, NCLN, NCOA7, NCS1, NCSTN, NDRG1, NDRG2, NDRG3, NDRG4, NDUFA10, NDUFA11, NDUFA12, NDUFA13, NDUFA2, NDUFA3, NDUFA5, NDUFA6, NDUFA7, NDUFA8, NDUFA9, NDUFAB1, NDUFAF3, NDUFAF4, NDUFAF7, NDUFB1, NDUFB10, NDUFB11, NDUFB3, NDUFB4, NDUFB5, NDUFB6, NDUFB7, NDUFB8, NDUFB9, NDUFS1, NDUFS2, NDUFS3, NDUFS4, NDUFS5, NDUFS6, NDUFS7, NDUFS8, NDUFV1, NDUFV2, NDUFV3, NEBL, NECAB2, NECAP1, NEFH, NEFL, NEFM, NEGR1, NEMF, NEU2, NFASC, NFS1, NHERF1, NIBAN2, NID2, NIF3L1, NINJ2, NIPSNAP1, NIPSNAP2, NIPSNAP3A, NIPSNAP3B, NIT1, NIT2, NLRX1, NME1, NMT1, NNT, NOMO1, NONO, NOP56, NOP58, NOVA1, NOVA2, NPC2, NPEPPS, NPM1, NPM2, NQO2, NRAS, NRBP1, NRCAM, NRGN, NRXN3, NSF, NSFL1C, NSUN2, NT5C2, NT5C3A, NTM, NTPCR, NUBPL, NUCB1, NUCLEOLIN, NUDCD3, NUDT16, NUDT21, NUDT3, NUDT5, NUFIP2, NUTF2, NXF1, OASL, OAT, OCIAD1, OCIAD2, OCRL, OGDH, OGDHL, OGT, OLA1, OMG, OPA1, OPALIN, OPCML, OPTN, OR6T1, OSTC, OSTM1, OTUB1, OXCT1, OXR1, P4HB, PA2G4, PABPC1, PABPC4, PACS1, PACSIN1, PADI2, PAFAH1B1, PAFAH1B2, PAFAH1B3, PAICS, PAK1, PAK2, PAK3, PALM, PALM2AKAP2, PAM, PARK7, PARP1, PAXX, PBXIP1, PC, PCBD1, PCBP1, PCBP2, PCBP3, PCCA, PCCB, PCDH1, PCMT1, PCP4, PCP4L1, PCSK1N, PCSK2, PCYOX1, PCYOX1L, PCYT2, PDAP1, PDCD10, PDCD5, PDCD6, PDCD6IP, PDE10A, PDE1B, PDE2A, PDHA1, PDHB, PDHX, PDIA3, PDIA4, PDIA6, PDK2, PDK3, PDLIM1, PDLIM2, PDXK, PDXP, PDYN, PDZD11, PEA15, PEBP1, PEF1, PEG10, PENK, PEPD, PFDN1, PFDN2, PFDN4, PFDN5, PFKL, PFKM, PFKP, PFN1, PFN2, PGAM1, PGAM2, PGD, PGK1, PGLS, PGM1, PGM2, PGM2L1, PGRMC1, PGRMC2, PHACTR1, PHB1, PHB2, PHGDH, PHKA1, PHPT1, PHYHIP, PHYHIPL, PI3, PI4K2A, PICALM, PIGK, PIGS, PIN1, PIP, PIP4K2A, PIP4K2B, PIP4P1, PIP4P2, PIP5K1C, PIR, PITHD1, PITPNA, PITPNB, PITRM1, PJA2, PKM, PKP1, PKP3, PLA2G4B, PLA2G4E, PLBD2, PLCB1, PLCD1, PLCD3, PLCE1, PLCL1, PLD3, PLEC, PLEKHB1, PLG, PLIN3, PLLP, PLP1, PLP2, PLPBP, PLPP3, PLS3, PLXNA4, PMEL, PMP2, PMPCB, PMVK, PNMA8A, PNP, PNPLA6, PNPO, PNPT1, POF1B, POLDIP2, PON2, POR, PPA1, PPIA, PPIB, PPIF, PPIL1, PPL, PPM1A, PPM1E, PPME1, PPP1CA, PPP1CB, PPP1CC, PPP1R13L, PPP1R14A, PPP1R1B, PPP1R7, PPP2R1A, PPP2R2A, PPP2R5B, PPP2R5D, PPP3CA, PPP3CB, PPP3R1, PPP5C, PPT1, PPTC7, PRAF2, PRCP, PRDX1, PRDX2, PRDX3, PRDX4, PRDX5, PRDX6, PREB, PREP, PREPL, PRKACB, PRKACG, PRKAR1A, PRKAR2A, PRKAR2B, PRKCA, PRKCB, PRKCD, PRKCG, PRKCSH, PRKDC, PRKRA, PRMT5, PRNP, PRODH, PRPF19, PRPF8, PRPSAP1, PRPSAP2, PRR4, PRRT2, PRXL2A, PSAP, PSAPL1, PSAT1, PSIP1, PSMA1, PSMA2, PSMA3, PSMA4, PSMA5, PSMA6, PSMB1, PSMB2, PSMB3, PSMB4, PSMB5, PSMB6, PSMC1, PSMC2, PSMC3, PSMC4, PSMC5, PSMC6, PSMD1, PSMD10, PSMD11, PSMD12, PSMD13, PSMD14, PSMD2, PSMD3, PSMD4, PSMD5, PSMD6, PSMD7, PSMD8, PSMD9, PSME1, PSME2, PSME3, PSPC1, PTBP1, PTBP2, PTCD3, PTDSS1, PTGDS, PTGES2, PTGES3, PTGR1, PTGR3, PTPN11, PTPN23, PTPN5, PTPRN, PTPRZ1, PTRHD1, PUF60, PURA, PURG, PVALB, PYCR2, PYGB, PYGL, PYGM, QDPR, QKI, QNG1, QSOX1, R3HDM1, RAB10, RAB11FIP5, RAB12, RAB14, RAB17, RAB18, RAB1A, RAB21, RAB25, RAB2A, RAB2B, RAB31, RAB35, RAB39A, RAB39B, RAB3A, RAB3B, RAB3C, RAB3D, RAB3GAP1, RAB3GAP2, RAB4B, RAB5A, RAB5B, RAB5C, RAB6A, RAB6B, RAB6C, RAB7A, RAB8A, RAB8B, RABEP1, RAC3, RACK1, RAD23B, RAI14, RALY, RAN, RANBP1, RANGAP1, RAP1A, RAP1B, RAP1GAP, RAP1GDS1, RAP2B, RAPGEF2, RARS1, RBM3, RBM39, RBM8A, RBP1, RCAN2, RCN1, RCN2, RCOR1, RDH11, RDX, REEP1, REEP2, REEP5, RELCH, RER1, RETREG2, RFX1, RFX2, RGN, RGS14, RGS7, RHEB, RHOB, RHOG, RHOT1, RIDA, RIMS1, RMDN1, RMDN3, RNASE1, RNASE7, RNASET2, RNF13, RNF170, RNF40, RNH1, RNMT, RO60, ROCK2, ROGDI, ROMO1, RPA1, RPH3A, RPL10, RPL10A, RPL11, RPL12, RPL13, RPL14, RPL15, RPL18, RPL18A, RPL19, RPL21, RPL22, RPL23, RPL23A, RPL24, RPL27, RPL27A, RPL28, RPL29, RPL3, RPL30, RPL31, RPL32, RPL34, RPL35, RPL35A, RPL36, RPL38, RPL4, RPL5, RPL6, RPL7, RPL7A, RPL8, RPL9, RPLP1, RPLP2, RPN1, RPN2, RPS10, RPS11, RPS12, RPS13, RPS14, RPS15, RPS15A, RPS16, RPS17, RPS18, RPS19, RPS2, RPS20, RPS21, RPS23, RPS24, RPS25, RPS28, RPS3, RPS3A, RPS4X, RPS4Y1, RPS5, RPS6, RPS6KA2, RPS7, RPS8, RPS9, RPSA, RRBP1, RSU1, RTCA, RTCB, RTN1, RTN3, RTN4, RTRAF, RTTN, RUFY3, RUNDC3A, RUSF1, RUVBL1, RUVBL2, S100A1, S100A10, S100A11, S100A13, S100A14, S100A16, S100A2, S100A4, S100A6, S100A7, S100A7A, S100A8, S100A9, S100B, S100P, S1PR1, SACK1B, SACK1F, SACK1H, SACM1L, SAE1, SAMM50, SARS2, SBDS, SBF1, SBSN, SCAF11, SCAMP1, SCAMP3, SCAMP5, SCARB2, SCCPDH, SCD5, SCEL, SCFD1, SCG2, SCN1B, SCN2A, SCN2B, SCN4B, SCO1, SCOC, SCP2, SCPEP1, SCRN1, SDCBP, SDHA, SDHB, SDR16C5, SDR39U1, SDR9C7, SEC13, SEC14L2, SEC22B, SEC23A, SEC23B, SEC24C, SEC31A, SEC61B, SEC63, SEL1L, SELENBP1, SEPTIN11, SEPTIN2, SEPTIN7, SEPTIN8, SERBP1, SERINC1, SERPINA1, SERPINA12, SERPINA3, SERPINB1, SERPINB12, SERPINB13, SERPINB3, SERPINB4, SERPINB5, SERPINB6, SERPINB7, SERPINB8, SERPINC1, SERPINE2, SEZ6L2, SF3A3, SF3B3, SFN, SFPQ, SFXN1, SFXN3, SFXN5, SGIP1, SGSH, SGSM1, SGTA, SGTB, SH3BGRL, SH3BGRL2, SH3BGRL3, SH3GL2, SH3GLB2, SHMT2, SHTN1, SIAE, SIRT2, SIRT3, SKIC3, SKP1, SLC12A2, SLC12A5, SLC13A5, SLC14A1, SLC17A5, SLC18A2, SLC1A2, SLC1A3, SLC1A4, SLC20A2, SLC24A2, SLC25A1, SLC25A11, SLC25A12, SLC25A13, SLC25A22, SLC25A23, SLC25A25, SLC25A3, SLC25A4, SLC25A46, SLC25A5, SLC25A6, SLC27A4, SLC2A1, SLC2A13, SLC2A6, SLC30A1, SLC30A9, SLC32A1, SLC35F6, SLC3A2, SLC44A1, SLC44A2, SLC4A1, SLC4A4, SLC6A1, SLC6A11, SLC6A15, SLC6A17, SLC6A3, SLC6A9, SLC8A1, SLC8A2, SLC9A1, SLIRP, SMIM20, SMPD2, SMPD3, SNAP23, SNAP25, SNAP91, SNCA, SNCB, SNCG, SND1, SNRPA, SNRPD1, SNRPD2, SNRPD3, SNRPE, SNTA1, SNU13, SNX1, SNX10, SNX2, SNX27, SNX3, SNX5, SNX6, SOD1, SOD2, SORBS1, SORD, SORL1, SORT1, SPAG9, SPARC, SPART, SPATS2L, SPCS2, SPCS3, SPG7, SPIN4, SPINK5, SPR, SPRR1A, SPRR1B, SPRR2A, SPRR2B, SPRR2D, SPRR2G, SPTAN1, SPTB, SPTBN1, SPTBN2, SPTBN4, SPTLC1, SQOR, SQSTM1, SRGAP3, SRI, SRM, SRP14, SRP54, SRP68, SRP72, SRPK2, SRPRA, SRPRB, SRSF1, SRSF3, SRSF7, SSB, SSBP1, SSR1, SSR3, SSR4, SSRP1, STAM, STARD3NL, STAT1, STAT3, STATH, STAU1, STAU2, STIP1, STK32C, STK39, STMN1, STMN2, STMN3, STOM, STOML2, STRAP, STRN, STT3A, STT3B, STUB1, STX12, STX1A, STX1B, STX7, STX8, STXBP1, STXBP2, STXBP5, SUB1, SUCLA2, SUCLG1, SUCLG2, SUGP2, SUGT1, SULT2B1, SULT4A1, SURF4, SV2A, SVIP, SYN1, SYN2, SYN3, SYNCRIP, SYNGR1, SYNGR2, SYNGR3, SYNJ1, SYNPR, SYP, SYPL1, SYT1, SYT12, SYT2, SYT5, SYT7, TAC3, TACO1, TAGLN, TAGLN2, TAGLN3, TALDO1, TARS1, TARS3, TAX1BP3, TBC1D10B, TBC1D24, TBCA, TBCB, TBCD, TCAF1, TCP1, TECR, TERF2IP, TESC, TF, TFAM, TFG, TGM1, TGM3, TGM5, TGOLN2, TH, THY1, TIMCC, TIMM10, TIMM13, TIMM44, TIMM50, TIMM8A, TIMM9, TIMP3, TINAGL1, TIPRL, TJP1, TJP2, TK2, TKT, TLN1, TLN2, TM7SF2, TM9SF2, TM9SF3, TM9SF4, TMCO1, TMED10, TMED2, TMED4, TMED8, TMED9, TMEM109, TMEM11, TMEM147, TMEM14C, TMEM163, TMEM205, TMEM230, TMEM33, TMEM35A, TMEM43, TMEM65, TMEM9, TMLHE, TMOD2, TMSB4X, TMT1A, TMX1, TMX3, TMX4, TNC, TNPO1, TNPO2, TNR, TOGARAM1, TOLLIP, TOM1, TOM1L2, TOMM22, TOMM40, TOMM6, TOMM70, TP53BP1, TPBG, TPD52, TPD52L1, TPD52L2, TPGS1, TPI1, TPM1, TPM3, TPM4, TPP1, TPP2, TPPP, TPPP3, TPRG1L, TPT1, TRA2A, TRA2B, TRAP1, TRAPPC3, TREX2, TRIM2, TRIM23, TRIM28, TRIM29, TRIM3, TRMT10C, TSC22D1, TSFM, TSLIG3A, TSLIG3B, TSN, TSPAN13, TSPAN3, TSPAN7, TST, TTC1, TTC12, TTC21B, TTLL8, TTN, TTR, TTYH1, TUBA1A, TUBA1B, TUBA1C, TUBA4A, TUBA8, TUBAL3, TUBB, TUBB2B, TUBB3, TUBB4A, TUBB4B, TUBB6, TUBGCP3, TUFM, TUFT1, TWF1, TWF2, TXN, TXN2, TXNDC17, TXNDC5, TXNL1, TXNRD1, TYMP, TYW1B, U2AF2, UBA1, UBA5, UBAP2L, UBE2K, UBE2L3, UBE2M, UBE2O, UBE4A, UBQLN1, UBQLN2, UBXN4, UBXN6, UCHL1, UCHL3, UCHL5, UFD1, UFM1, UGGT1, UGP2, UNC45A, UPF1, UQCC1, UQCC2, UQCR10, UQCRB, UQCRC1, UQCRC2, UQCRH, UQCRQ, USO1, USP10, USP14, USP5, USP7, USP9X, UTS2, VAC14, VAMP1, VAMP4, VAMP7, VAPA, VAPB, VARS1, VAT1, VAT1L, VCAN, VCL, VCP, VDAC1, VDAC2, VDAC3, VGF, VIM, VMA21, VPS13D, VPS16, VPS26A, VPS26B, VPS26C, VPS28, VPS29, VPS35, VPS45, VPS51, VPS53, VRK2, VSNL1, VTA1, VTI1B, VTN, VWA5A, WARS1, WASF1, WASF2, WASF3, WASHC4, WASHC5, WBP2, WDR1, WDR13, WDR37, WDR44, WDR47, WDR7, WFDC5, WFS1, XPNPEP1, XPO1, XPO7, XRCC5, XRCC6, YARS1, YIF1B, YKT6, YOD1, YTHDF2, YWHAB, YWHAE, YWHAG, YWHAH, YWHAQ, YWHAZ, ZBTB38, ZC3H15, ZFPL1, ZNF185, ZNF326
Column: ADBI-9-e00358-s006.xlsx-iBAQ_results-Unnamed_2

Paper: PMC12712771 (part 1 of 4)
